Paper: PMC12235558
Source: Rummagene, which extracts columns of genes from supplementary tables. Genes are given as human symbols even where the study used another organism, and not in the table's order.

Column: imag_a_00059-supp.pdf-2-Unnamed_0
Genes (6): C7, C3, C6, C4A, C2, C5
